Gene lists read by software from the paper's tables and supplementary files (Rummagene). Names were converted to human gene symbols, whatever the organism studied; row order is not kept.

Genes (7): TP53, NRAS, APC, ERBB3, PIK3CA, NF1, HRAS
Column: 41467_2025_66632_MOESM3_ESM.xlsx-table-Variants

Genes (8): MITF, FLT3, CDK4, MYC, CDKN2A, RB1, JAK2, FOXL2
Column: 41467_2025_66632_MOESM3_ESM.xlsx-table-CNV

Genes (52): CCR3, SGSM2, NFATC4, PRSS50, GLI3, SRRM3, CRYBG1, SYN1, CFAP43, NUP133, OR2A25, STOX2, RAB38, LPAR5, LCA5, ZNF141, SYTL1, KYNU, ZCCHC14, PNLIPRP2, POLR2A, KCNA2, RANBP2, TTN, TMEM100, CEP170B, MYO15B, HOXB7, SMARCA2, HNRNPA1, IFT52, CNTN4, ZNF426, MYOM3, MAD1L1, ZNF860, SEMA3C, TENT5D, FMO1, ASB17, CENPB, PFKM, AMIGO2, ZNF573, TFAP4, FSIP2, WDFY4, ZKSCAN8, TMEM163, HPS5, ACP2, COL7A1
Column: 41467_2025_66632_MOESM4_ESM.xlsx-Table_S2-Unnamed_9

Genes (17): MLST8, PIK3R2, PIK3CA, PDPK1, RHEB, AKT1S1, PIK3R1, FOXO3, TSC2, AKT2, TSC1, PTEN, RICTOR, FOXO1, MTOR, RPTOR, AKT1
Column: 41467_2025_66632_MOESM5_ESM.xlsx-Sheet1-Unnamed_1

Genes (734): BHLHE40, CLIC4, MT-ND3, PARP1, MAF, POLR2L, PPME1, STC2, CD44, PITX1, HSPA1A, DSEL, DDIT4, SLC2A1, NUCLEOLIN, ELOB, SLC3A2, RASSF8, KHDRBS1, COX6C, ANP32E, NUDT1, HLA-B, ATRX, POLR1G, RHOB, CDK6, PHLDA1, TMEM123, CXXC5, A2M, LAMB1, MYL1, YBX3, CA3, PGF, ANAPC5, CLSPN, TNNI1, ARL6IP1, HMGB3, CALU, SLC2A3, IGFBP5, NRIP1, S100A4, GOLGA8A, TFAM, TM7SF3, IFIT3, MATR3, H4C4, SRRM2, COX6A1, ARPP21, PBK, DIRAS3, TPI1, SAMD5, ID3, LTBP1, CCT3, LGALS1, PRRC2C, ACTA1, FLG, IL32, KHDRBS3, DES, ANTXR1, PMEPA1, IFIT2, RPS27, GADD45A, NFIA, SMARCA2, PVALB, CAPN6, METRN, DUSP6, CNN3, GPC1, KRT18, CENPV, TAX1BP1, COL15A1, ARGLU1, DNAJB1, SELENOW, SKIL, COL12A1, IFI6, SPARCL1, DUSP4, MGP, NCAM1, BNIP3L, RGS4, KLF5, TCF7L2, PPIG, BGN, HSPH1, NDUFS6, PRDX2, TNNT2, SAMD9L, MYL4, SMC6, BASP1, UQCR10, MCAM, PDLIM2, NRP2, CEBPD, COL4A2, SERPINE2, TAGLN2, NEFM, MARCKS, MXI1, RB1CC1, PLIN2, TOMM40, ATP5MJ, LRRTM3, PRKAR1A, HMGN3, FN1, SMIM30, ARHGAP29, CENPE, BCAT1, KISS1, ATP5MC1, NDUFB1, ASS1, TNNI2, EDN3, BARX1, EVA1B, HES1, EEF1A2, KLF2, USP1, LSM5, GSN, DBI, CCL2, H2AC15, LIMCH1, FOSB, CUX1, NOLC1, VCL, HK1, MYL11, VCAN, COPS9, PEG10, NPW, POSTN, PPIB, HAS2, SP5, GSTO1, CTSB, PIN4, CCND3, MYBPH, TUBA1A, RHOC, SH3BP5, SMURF2, NASP, TUBB6, OAF, CCT6A, PGAM1, CCDC34, NEB, SEC62, CRABP2, MYL6B, DYNLT3, COL2A1, RPL36AL, S100A6, ABAT, MACF1, ANP32B, JUNB, TIMM8B, SRPK2, CCN1, ENG, KLF4, TNC, DUT, PCM1, NFIB, TFRC, RPL9, PRDX6, SPARC, PPDPF, MYBPHL, ADAMTS1, DNAJB11, COL11A1, H2AC11, CHMP2B, PRKG1, APP, SELENOM, METRNL, TAC1, SELENOH, ENC1, CRYAB, ATP5MC2, APOE, PTN, ATP5F1C, GOLIM4, ITM2A, XRCC5, LMO2, SLC25A36, ATF4, TNNT3, OASL, GTPBP4, SOX4, SMAD9, KPNB1, CA9, GBE1, LRRC17, CIRBP, RARRES2, PDK1, HK2, TPM3, RGS2, DLG1, HNRNPU, NUCKS1, TMPO, IGLL5, TSPAN12, NEXN, HTRA1, NR2F1, PHLDB2, CAV1, RBP1, CHD7, COXFA4L2, B2M, PLAU, ZEB1, GDI2, TMEM59, PPA1, CKM, PPP1R15A, PGK1, TTN, EEF1B2, CDC42EP5, AKR1C3, EIF3A, ZNF106, S100A13, UGCG, SERPINH1, UNC5B, KDELR2, ERP29, CAVIN2, S100A2, ENAH, PHF14, PCBP2, SNAPC1, ARHGEF6, VAMP5, MRPL17, CAP1, IFITM3, ECHS1, TGFBI, QKI, COX6A2, OGFRL1, HSPA1B, MT1X, C11orf96, TENT5A, SEMA6A, MSTN, FNDC3B, CDH2, BST2, TNNC1, HNRNPDL, RIOK3, FAT1, ASPH, P4HA2, BMS1, TXNIP, RND3, AK4, HELLS, LOX, MRAS, ATAD2, EMP3, TPPP3, PRKDC, MYLK, MPPED2, PERP, INSIG1, PTTG1IP, BIN1, NID1, TNIP1, EGLN1, CD9, NNAT, FBXO32, CHD4, OLFML2B, FAM162A, COL6A3, LMO7, PRDX3, MT-ATP8, MYOD1, EMP1, NDUFA3, TCF7L1, IRS1, NRN1, PNMA5, H2AZ2, VIM, KLHL23, C1orf105, PRMT1, CFL2, PNISR, CHCHD1, PLOD2, DUSP1, ADI1, DLK1, GLRX5, RPL3, IGFBP2, CAPN2, RANBP1, RAMP1, SLC38A1, SOCS3, KCNMA1, KIF5B, LIMA1, WNT5A, FKBP3, FUS, BLOC1S1, UBA2, ODC1, ANKRD36, PFDN5, EIF4B, CHSY1, SLF2, MIMS1, NRP1, DBN1, FJX1, ISG15, ENO3, TCEA3, BDNF, SLC38A4, ITGB1, STC1, PCCA, COX7A1, NUSAP1, STMN1, CYB5R1, INSIG2, TPR, RPL18A, IL17B, TMSB15A, UBE2E3, PLK2, CXCL14, CDKN2A, MICOS10, MAP1B, ZNF395, HSP90B1, ZC3HAV1, TMTC1, C1QTNF3, UBC, COL5A1, AP2M1, ALDOA, ANK1, TMEM158, DCLK1, SLN, FAM20C, HLA-A, PCDH7, UBE2S, SUN1, MYOZ2, RAD21, SRSF9, PEBP1, CSRP1, HMGA2, TXNRD2, FXYD5, H1-2, CDKN1C, PCOLCE, NQO1, HNRNPD, EIF4A2, HNRNPAB, GTF2I, ATP5MF, SUPT16H, EMP2, TNFRSF12A, DDX17, RAP1B, SMC2, SCT, PEG3, MYL12B, MRPS21, FADS1, TEAD4, C12orf57, FADS3, OST4, NDRG1, BTG1, MIF, VEGFA, RECQL, NAP1L1, AKAP12, BCL2L1, BPTF, KCNMB4, IFI44, FAM43A, SQSTM1, MMP2, SLC16A3, HMGCS1, ANGPTL1, TSPAN9, ACTC1, MT1E, H2AJ, COL4A1, PGAM2, PRL, PCNA, RPS3A, MT-CYB, CANX, UBL5, NNMT, TOP2A, KCNE5, SMARCC1, H3C4, ARLN, ITGA7, COL6A1, TCF12, SSR3, HMGB2, DDX5, MTPN, KDM5B, TAGLN, NDUFC1, CAVIN1, FBL, ITIH5, IFIT1, CYP1B1, UGT3A1, ANKRD37, DKK1, FABP5, DEK, PABPC1, MRPL20, COL1A2, HINT1, TPM1, RGS10, IER5L, IER3, ANKRD11, TGOLN2, MCUB, MME, HNRNPR, TRDN, MFAP4, SERPINE1, CSRP2, SVIL, MKI67, COL5A2, P4HA1, TNNC2, SRSF3, POLD2, CBX5, SPAG9, CALR, GFRA1, RCN3, NRCAM, EID1, STK17A, SNRNP200, TM9SF3, IGF2, DDIT3, CARHSP1, PDIA4, LMNA, IER2, DDX46, CD63, RAC1, RIF1, SPOCK1, RGS16, DDX41, MPG, GLIPR1, NDUFA1, MYOZ1, CRABP1, ANXA1, ANGPT2, LGALS3, PLEC, HMGA1, RAB13, SAT1, COL14A1, KDM1A, HSPE1, HIP1, RNMT, H1-0, HES6, PRAME, TXNL1, PPFIBP1, MTSS1, PDLIM3, SOCS2, NDUFB3, P4HB, SEC61G, SRPK3, PRRX1, RASSF4, SMC3, MRLN, TIMP1, EGR1, PDGFA, NGFR, PLAUR, MT-ND2, SELENOP, MEST, MT2A, PAPPA, HSPA5, CCND2, SLIRP, CXCR4, PNN, RBM3, TCHH, ATP5F1A, SHD, GPRIN3, VGLL3, EPB41L3, CITED2, NHP2, SBSPON, WSB1, MYH3, ZC3H13, MCM6, ALDOC, SCNN1A, COBL, RPSA, IFI27L2, PRPF40A, HSPB3, TSPAN33, NDUFA11, ENO2, MAP3K7CL, SYNJ2, MYL12A, ARL4C, DDX24, MT-ND4L, ROMO1, SFPQ, SIK1, NCAPD2, SYTL2, SLC38A2, ANXA2, SSRP1, COL6A2, AIF1L, NOS1, MAP2K1, CCN2, COL3A1, LAPTM4A, TMEM106C, BNIP3, ZFP36, EPB41L2, SMPX, SERPINI1, FOS, SNRPF, UACA, SEMA3D, S100A16, STAC3, SERPINF1, LDHA, ANXA5, APOBEC2, CARD19, CHCHD10, AHNAK, H3C2, SSBP3, PDE4D, ANKRD1, FIBIN, PMAIP1, CACNA2D1, CLIC1, IGF2BP2, MGLL, LY6E, ERBB3, FABP3, ISLR, ID2, EPAS1, PALLD, ZC2HC1A, ATP5ME, ANGPTL4, PLIN3, PNRC1, CCNI, IGFBP6, CDC42EP3, SH3TC1, RPS28, TTC3, SAMD11, AXL, CTHRC1, IFI16, CIB1, CDH4, KRTAP2-3, HSPB1, FSTL1, CHRND, MYOG, RRBP1, GCHFR, AP2S1, DCN, GLRX, EGLN3, PYGL, JPT1, TNNT1, SH3GL1, SF3B1, COL1A1, KLHL41, TCF4, ID1, S100A10, CSDE1, ERO1A, FNDC5, ATP5MK, GPI, ADM
Column: 41467_2025_66632_MOESM10_ESM.xlsx-Combined_Data-Unnamed_1

Paper: PMC12770561
